Paper: PMC7866227
Source: Rummagene, which extracts columns of genes from supplementary tables. Genes are given as human symbols even where the study used another organism, and not in the table's order.

Column: molecules-26-00606.nxml--Gene_Name
Caption: using fast SYBR Green. The primers used in the present study are listed in **Table 1**  List of SYBR Green primers used in present studyACTBJAK2STAT5STAT3ERKAKTALPLONOCRUNX2OPNCOL1A1LIFSOCS3RRADNOTCH3TNFCOMPTHBS2IL6
Genes (18): ACTB AKT1 ALPL BGLAP COL1A1 COMP IL6 JAK2 LIF NOTCH3 RRAD RUNX2 SOCS3 SPARC SPP1 STAT3 THBS2 TNF
